Paper: PMC12748311
Source: Rummagene, which extracts columns of genes from supplementary tables. Genes are given as human symbols even where the study used another organism, and not in the table's order.

Column: 13402_2025_1139_MOESM4_ESM.xlsx-Sheet1-gene
Genes (99): NTRK2, APBA2, DPP6, ADRA1A, LHX2, GRIK3, SORCS3, SCG3, PDGFRA, EPHB1, RUNX1T1, BCL11A, MYT1, THSD4, RAB27B, PDZRN3, TACR1, FGF12, TMEM132B, CDH11, DPYSL3, PAK3, ATRNL1, ADAMTS6, RIT2, KCNIP4, SMOC1, KCTD16, SNAP91, SPARCL1, NTN1, CDK8, ASTN2, PLAAT1, CHST9, EGFR, ZNF462, SNTG1, ZNF827, GRID2, SOX10, CA10, SALL3, SEMA5B, MEGF11, CRB1, GRIK2, GRIA3, LUZP2, LRRK2, GULP1, SEMA6D, EPB41L4A, BRINP3, KHDRBS2, ATP13A4, GAD1, ILDR2, SHC3, ASCL1, CSMD3, TOX3, CSMD1, C3orf70, GSX1, DGKH, LDLRAD3, KCND3, NTRK3, OPCML, WSCD1, ATP13A5, ANKS1B, CACNB2, CNKSR2, SGCD, DPP10, GPR158, SEMA5A, SOX5, SCN1A, ID1, TCF7L1, RIMS2, LRRC4C, MDGA2, ZNF804B, LNX1, RGMA, OR4N2, SOX6, XKR4, NCAM1, CRACD, PPP2R2B, CNTN1, PDE10A, ZNF704, C1orf21
